Gene lists read by software from the paper's tables and supplementary files (Rummagene). Names were converted to human gene symbols, whatever the organism studied; row order is not kept.

Genes (1297): HNRNPUL1, HM13, CD3D, PIK3IP1, RASAL3, TSEN34, TPST2, TBC1D10C, SIRAL2, PSME4, S1PR4, MT1X, GLIPR1, SEPTIN9, ARPC5L, FURIN, SERPINB9, TNFSF9, PRXL2C, DYRK1A, CD53, IGFLR1, PHTF1, ZFP36, RPLP0, SUPT4H1, TGIF1, SPTBN1, SVIP, SLA, LSM2, SP100, SNRK, SERINC5, PRDM2, C1orf56, FGD3, NEU1, TRAF3IP3, NCOR2, HSP90AA1, APOL6, KHDRBS1, CHST11, IQGAP1, SAP30, SCGB3A1, PTMA, REV3L, MLLT3, MAFG, HNRNPH1, APOO, MT-ND1, SELL, SMCHD1, TMC8, FBXO34, LSP1, COTL1, DNAJB9, PPP3CC, TMEM123, RASA1, SNU13, LMO4, SELENOF, ETV6, SCML4, CAPG, HSPA4, YPEL5, RPL29, BATF, GAPDH, TUBB, DUSP16, UBE2L3, RHOG, CNBP, SF3A1, IGF2R, ATP6V0C, NUCLEOLIN, EEF1B2, LCK, LDLRAD4, C6orf62, DOCK8, GPSM3, MKLN1, TIPARP, ZFAND2A, PARVG, PDK3, SAMHD1, DERL2, CFLAR, ETS1, ABTB3, SRSF5, TAF1D, CD74, NUDC, GABARAPL1, PFKFB3, RPL41, PRR7, THEMIS, FKBP4, RUNX2, BZW1, IVNS1ABP, ZAP70, UBAC2, CCR7, FTH1, TNF, GZMK, ATP5F1D, OXA1L, IMMP2L, SPOCK2, RFFL, MANBA, FOS, C12orf57, R3HDM4, LEPROTL1, CASK, EEF1A1, SYF2, UBE2D3, ELL2, USP47, MORF4L1, MPLKIP, CREBZF, CDV3, MT-ND2, SYAP1, SF3A2, RPS11, PIM3, RPS23, IFITM1, RIPK1, RPLP2, DNAJB6, PGK1, IL18R1, SYTL3, RBM38, DUSP2, ECE1, EHD4, FDFT1, NSD3, IL21R, LRRC75A, PGAM1, RPS3A, BRD1, GNG2, CCT4, PACS1, ELOC, AKT3, SET, SNRPG, RPL28, RASSF5, NFE2L2, AKAP13, MT-ATP8, OGT, SLC25A37, CCSER2, PPP1R15A, DNAJC15, MBNL2, SH3KBP1, PA2G4, RAB11FIP1, TGFB1, TNIP1, RASGEF1B, ANKRD37, CALM3, PNRC1, NAA38, ANKRD28, ETHE1, JUNB, RAB11A, CSRNP1, SEPTIN6, ITGAL, SNRPB2, CTSD, HNRNPDL, RPS10-NUDT3, RABGEF1, SRPK2, RBM25, OSBPL8, H2BC11, RPS5, CRTC3, SEC14L1, LMNA, PRNP, MYADM, SIK3, APOBEC3G, HIBCH, ZFP36L2, DEK, ARRDC2, RPS12, CHORDC1, AKIRIN2, ATP5F1B, IDH2, OFD1, USP9X, S100A4, DUSP6, RPL34, EIF3L, KMT2E, ZCCHC7, HIVEP2, RPS26, HLA-DPA1, HSP90AB1, RGS10, H2BC5, OCIAD2, VPS26A, KDM2B, PPP2R5C, SIVA1, TTC39C, EIF2AK3, REXO2, INSIG1, LDLR, ITPKB, RNMT, DDIT4, CCL4, SON, SPRY1, UBL5, RHBDD2, CCDC85B, RPL27, CD3G, HIPK1, CAMK1D, ICAM1, PCBP2, RPL23, PLAAT4, CYCS, HNRNPA3, GSTK1, TAB2, CENPC, CD99, RELB, CD37, SELENOI, DENND2D, CEBPB, BICDL1, HNRNPAB, NDUFV1, RPL4, PHB2, ARCN1, MOB2, YWHAG, SLC25A25, CCNL1, B3GNT2, KLF10, ANK3, MAP4K1, CKS2, WDR74, SUPT5H, MRPS6, INPP4B, ARHGEF7, ILK, AREG, RPS10, H2AC8, EIF2S2, RPS24, SREBF2, GADD45A, CRELD2, UBB, TPSAB1, ADK, GPR132, HSD17B7, THAP5, MAP3K8, EIF4G1, MLEC, CD63, DNAJA1, CSKMT, ANXA6, IL27RA, CUL1, TRERF1, HMGA1, ARHGAP25, SFTPC, CFL2, CARD11, CYBA, ZEB1, EIF1AX, RAB3GAP1, ABLIM1, CEBPZ, GPN1, TBC1D15, HSPA6, PDE4D, GLCCI1, RHOF, SKP1, TCP1, UBE2B, CLK1, GLIPR2, NASP, MAPRE2, SKIL, SPATS2L, NDUFV2, PRRC2C, LCP1, IQGAP2, NDUFA5, VSIR, PDE8A, RPL9, TNFRSF4, RPL36, ENY2, EEF2, TMBIM1, GMFG, TUBA1A, LYSMD2, RALA, PPP2CA, MDM4, EPG5, CSNK1A1, ARGLU1, TUBB4B, ATP5MC2, CD226, SLC3A2, CAPZA1, CYTIP, P4HB, MT-CO3, GIT2, SKAP1, DUSP1, SLC25A33, FAAH2, EIF5B, MANF, CDKN2AIP, EMP3, FUBP1, YBX1, ID1, FAM117A, MRTFA, CDK17, ABHD3, LDHA, CD40LG, FLNA, SCLT1, ELK3, TOMM5, RPL22L1, RILPL2, TARS1, RGCC, IFITM3, CXCR6, HNRNPU, IGBP1, BCL2L11, EIF1, BACH2, ARHGEF2, ARL8B, CYSTM1, CRYBG1, ZC3H12A, GNA13, CALM1, RPL35A, SYTL1, CCL3, DCTN6, H3C10, BICRAL, CD2, ACADVL, MAL, PARP8, UBR4, PPIB, CITED2, USP3, GPHN, NPM1, GLO1, B2M, SMYD3, IL7R, EFHD2, CD44, USP15, ABHD14B, HIVEP1, CSF1, NFKB1, TRAPPC1, DENND4A, DEF6, MACF1, STIP1, CD27, PAG1, TMED2, SLC38A1, ARHGEF1, HSPA1B, SEC11C, TTC7A, GPRIN3, C9orf72, DNAJA4, PHF19, IFNAR2, GATA3, ARHGAP15, PLEC, KDM6B, PNPLA8, TRAM1, GPBP1, TRIM26, TRAPPC9, CLNS1A, SRRM1, LYST, STOM, SYTL2, HEXIM1, SDF2L1, ARID2, H2AZ1, TRAF1, OSTF1, ITGB7, NLRC5, REX1BD, CLIC1, ZRANB2, TXN, PCNX1, PSME1, CXCR4, RPS15, PFDN5, PHYKPL, MPP7, CTSB, GRK6, ATP2B1, COG5, ITGA4, RAB10, ZBTB10, POLE3, GBP1, KLRB1, HLA-B, ARPC1B, S100A9, ICOS, YPEL3, DDX21, B4GALT1, FLT3LG, PIK3R5, BABAM2, SNRPB, ZNFX1, CCNH, PTPN1, SND1, ITGAE, ARL6IP5, NFIL3, TAX1BP1, NUDT4, RPLP1, RPS14, SIAH2, KPNA2, SH3BGRL3, GLS, PRDM1, PBXIP1, RAC2, B4GALT5, TCAF2, S1PR1, BST2, RAB5C, RPL19, CD247, SEC62, MT-ND5, NAP1L1, RPL22, HSPA1A, RASGRP1, RPS7, PTPRC, DYNC1H1, FCMR, DYNLRB1, XRN2, COX7B, DBI, SOD1, DHRS3, CCDC88C, ABI1, PDE7A, LPP, H2AC6, NFKBIE, ZHX2, SH2D1A, RIGI, CGAS, TRIM22, PDCD4, RUNX3, FMNL1, TUBA1C, PSMD11, LIME1, FBXL14, RALGAPA1, RHOH, PSMA4, IL32, CD7, CD6, BTN3A2, ARID4B, HIKESHI, ARHGDIA, AMD1, TECR, PIK3CA, ERVK3-1, CEBPD, TGFBR2, DDX18, MXD1, PAPOLA, RPL14, BTG1, PTK2B, VPS4B, CDR2, RPL8, NFAT5, RPL37, HNRNPLL, CDC42, SMDT1, FYN, GBP2, SEC61B, RIPOR2, SPEN, CPSF6, TMSB4X, SRRM2, IL6ST, RANBP9, H1-4, ADGRE5, KDSR, ISG15, MRPL47, STAT1, HIGD2A, RPL17, GPR174, ATP1B3, HSPH1, VEGFB, PRKCB, LPIN1, HLA-DQA1, AHSA1, TMEM238, ATP6V0E1, EPS15, PPP1R18, RNF19A, DDX3X, RPS17, RPS8, NEDD9, ATP8A1, OAZ1, PTMS, CUTA, PPP1CC, YES1, RPS9, CORO1B, MFSD11, PFDN2, CSK, RESF1, MBNL1, MTDH, SAR1A, METRNL, ARIH1, HIF1A, EZH2, CSNK2B, WEE1, STMN1, SPPL3, TMSB10, PET100, PSMB3, ICAM3, XAF1, MRPL1, LITAF, ZBTB20, BMI1, ZC3HAV1, NFATC2, HELB, RSBN1, AKIRIN1, POLR2K, CALR, HSPD1, COA1, BACC1, RPL7L1, ZBTB16, CD52, TSTD1, NOSIP, PCNP, ALDOA, TMBIM6, JARID2, CYFIP2, RAB30, UQCRB, UBE2L6, JAK1, BAG3, CCL20, CD8A, APRT, CLASP2, ATP5PO, KLF9, POLD4, MRFAP1, BBC3, SH3GLB1, ID2, HMGN1, PRKD2, MOB3A, RPL39, TMEM38B, LGALS8, TMEM70, CREB1, SH3BGRL, PTGES3, RAB5A, RNF167, ZNF10, ECD, TESPA1, FKBP11, RPL6, LRBA, SOD2, RBMS1, PKM, GSPT1, RPL10, PSME2, SESN3, PSMB9, TTC33, DNAJB4, PSMB10, RPS27L, ZFAND5, MRPL18, RNF166, CHPT1, CLEC2D, IK, TCF12, RBL2, RAB5IF, GZMB, DEDD2, SHISA5, KLRG1, PCF11, NDUFS7, TRADD, ZBTB11, EXOC4, PNN, CD69, SIPA1L1, PIK3R1, IPCEF1, H2BC18, SMAD3, SAMSN1, LRPAP1, ARFGAP3, BIN1, EIF1B, TTC19, S100A10, DNAJC8, PLIN2, CANX, FAM13A, SCAF11, RARA, OST4, STK17B, GIMAP5, TMEM219, IRF2BP2, SYNE1, PHACTR2, TNFSF12, ITGB2, ADRB2, CSNK1E, HNRNPA1, INTS6L, KDM6A, DRAP1, LAG3, GNA15, KDM2A, KLF6, SC5D, RAPGEF1, PAXX, SNX3, SLC16A3, ABCG1, APBB1IP, LTB, SELENOK, ARHGAP26, CIB1, NOP10, LENG8, LY6E, RPS19, CCNY, EIF5A, FNDC3B, HSPA8, RPL21, MOB1A, TCF7, MT-CYB, ITGB1, RBMX, SMURF2, RPL18A, ARPP19, HOOK2, TAP2, OASL, ARF1, TMED7, SSBP4, ASMTL, SQSTM1, PLCG1, ELOVL5, PMAIP1, NFATC1, RNF125, HNRNPD, CTSA, DNAJC3, SPCS3, SMIM3, MZT2B, STIM1, DUSP10, CROCC, SLC5A3, GZMA, LPAR6, FAM133B, ATP11B, RPL13A, TNFAIP8, BLOC1S1, SAP18, MTHFD2, CPD, GZMM, RPL7A, FOSL2, ERCC1, DENND1C, CMTM7, FOXN3, TLE5, CST7, OSBPL3, PCMT1, GTPBP1, ANKRD11, HPCAL1, RABGAP1L, GPR171, LPCAT3, CCDC6, ZBTB21, CNN2, ATF4, SLAMF6, STING1, NINJ1, ST3GAL1, TAPBP, H3-3A, KLHL6, RPS4X, CD28, CD82, ELL, HSP90B1, ANXA1, MALT1, MT-CO2, MYH9, POMP, ZNRD2, COX14, SERPINH1, CNST, BRD2, ACAP1, DIPK1A, CA5B, ACTB, TNFSF14, NAP1L4, MT-ATP6, SLC2A3, TOB1, RFTN1, JAK3, MORF4L2, MAML2, CCDC59, SMAP2, RPL5, BAX, KDELR2, RPL38, PTTG1IP, PPDPF, TMC6, ANKRD44, CCL5, VPS13B, TNIK, SPON2, ELMO1, TAF4B, RPL31, MT-CO1, NUP210, MSN, KIF20B, TOM1, VAPA, CD4, FBXO11, PPP3R1, NFATC3, ARHGAP4, SUZ12, SIGIRR, TPT1, NBDY, ZFAND3, PAK2, RPS16, NUCB2, LAT, POLR1E, CREBRF, GMDS, PRF1, MT2A, SATB1, TALDO1, HLA-DPB1, EIF4A2, ZNF106, RACK1, C11orf58, TP53BP1, P2RY8, DNAJC1, CD3E, ARID1B, CACYBP, SUB1, USPL1, BBLN, SRSF6, STAT4, SELENOW, MOB4, EPB41, IRF1, RPS21, CAPN2, CRIP1, DDX24, KDM4C, SOCS1, COX7C, FAM177A1, TNFRSF25, SRSF2, LIMD2, SEPTIN7, NELL2, LDHB, CLDND1, UGP2, MPHOSPH10, LUZP1, NFKBIZ, HLA-DRA, CALM2, CREM, ZC3H12D, ARL4D, HMGB1, HSPE1, COMMD6, CHD3, HLA-E, RPL18, GSK3B, EEF1G, TMEM131L, IFITM2, PFN1, PRKCH, GCC2, TNFRSF14, COX4I1, RAC1, WHAMM, ESYT2, SP110, RNF168, DOK2, RASD1, PRKACB, OPTN, PITPNC1, FLOT1, TRAPPC2B, NR4A1, SEPTIN1, ATP5PD, RPS18, XPR1, KTN1, RPL12, ATF3, HERC1, GBP4, ALOX5AP, LTA, MT1E, TRAF3, FIS1, TAGLN2, PRKX, CXCL8, ARF4, TAF10, MGAT4A, RBM39, BCL2A1, SP140, RPL36A, TRAF5, VMP1, LPXN, TOMM7, HMGB2, MAGOH, PER1, MYDGF, VOPP1, CDC26, H2AC25, C1orf162, RAB11B, RPL15, SUPV3L1, CD83, TBC1D22A, ARF6, GRK5, EML4, RUNX1, RB1CC1, SH2D2A, TMEM107, MCUB, H1-2, PAIP2, DIP2A, HSPB1, IFNGR1, ACTG1, GNB2, BRI3, KCNA3, TAGAP, GCA, DOCK9, SP140L, NOTCH2NLC, SNRPD3, PRKCQ, ZYX, DDX27, PIK3CD, AHNAK, ZNF331, SEC61G, BRD9, FKBP5, PDE4DIP, RPL23A, MRPL54, IFI16, H3-3B, BCL2, GOLGB1, SNRPE, SUDS3, RPL27A, SSR3, STARD7, RPL3, NKRF, TMEM156, CDC14A, SPCS2, NR4A2, CARD16, P4HA1, CASP8, ATP2C1, BCL3, PELI1, MYL6, IKZF3, TC2N, TOR1AIP1, UCP2, CAPZB, TM9SF3, GBP5, RPS29, RPL37A, ANP32A, RRP7A, STAT5B, NHERF1, GLA, RBFOX2, REL, KLF13, PPP1R16B, EEF1D, RABGGTB, PPIG, RPS2, ZSWIM6, GARRE1, SUN2, RPL13, SRSF3, SMC3, IL16, TMEM59, RNF115, HPGD, MXRA7, ELF1, DDX39B, DPYD, FAM107B, SRP19, CNOT6L, VPS35, MT-ND4, CLASP1, BOLA2, RGS1, RBM17, RPL36AL, RPL11, GADD45B, TBL1X, CMTM8, VIM, IFI30, CSNK1D, AHR, NACA, MCAM, APLP2, HSPA5, PLEKHG2, LTBP3, PPP1R10, ATM, FOXP1, TANK, MAP3K5, RASSF3, N4BP2L2, DCTN3, IL23A, TAMALIN, HMGCS1, SLC1A5, CELF2, BIRC3, MBP, RPS27, TSPAN5, SAMD3, OGDH, GPR65, TSC22D3, PPP1CB, SEL1L3, SELENOS, MGAT5, RBBP6, LAMTOR4, UTRN, RPS20, KIF2A, BTBD9, MT-ND3, XBP1, UBE2S, ZNF394, CH25H, CTDP1, KLF2, SUGT1, FOSB, ARHGDIB, RPL7, NIBAN1, UBC, CEP85L, NEK7, PTPRCAP, TBC1D5, FXYD5, SRGN, HNRNPH3, FAAP20, HUWE1, MYBL1, PDE3B, GLUL, TIMP1, IFFO2, RPS27A, NME2, POLR2L, IL2RG, RPS4Y1, DOCK10, DYNC1LI1, ABCC1, SSBP2, CYTH1, ATXN1, PTPN6, FYB1, UAP1, HERC5, PCED1B, MAP4K4, HINT1, MICOS10, VCP, MAP7D1, MDH2, SERTAD2, DDX5, RPS3, LEF1, GRAP2, HIVEP3, RSRC2, POU2F1, TXNIP, RBCK1, YTHDC1, NFKBIA, RSL24D1, TSPYL4, HERPUD1, NUCB1, CD5, NFKBID, PTPRJ, HCST, CAMK4, KLF12, CORO1A, MAF, TRABD2A, AKNA, SUPT3H, ATP5F1E, MATK, TBC1D4, DNAJB1
Column: 42003_2026_10299_MOESM3_ESM.xlsx-table_S5_IPF_vs_Con_HSPhi_CD4T-table_S5_Differentially_expressed_genes_in_IPF_vs_Control_HSPhi_CD4_T_cells

Genes (1148): TMBIM4, RCBTB1, TALDO1, H4C3, RHBDD2, RALY, RPL26, ATP5MF, CAPNS1, CXCR4, GPHN, LTB, SNX17, CAPZB, C15orf61, BACH2, KAT6A, UBE2Z, ACTN4, DENND4A, ARPC5, OSBPL8, TXNDC15, CD70, TPT1, RPL28, PSMD11, TSHZ2, CLIP1, RPL27A, NACA, APOBEC3G, RNPEPL1, DR1, PNRC2, MFSD6, SGK1, NUFIP2, TUFM, GRAMD2B, BTBD9, RPL23A, CCDC167, TEX264, UBA1, MTHFD1, EFHD2, ANAPC16, CD2, HILPDA, NDUFS6, PPT1, PDGFA, NINJ1, COX6B1, VCF1, SH3BGRL, EIF4EBP2, S100A11, ZSWIM6, RBM3, SATB1, FIBP, MAST4, RPS6, EGLN1, USP37, RPS13, EIF4E3, NFIL3, ELL2, NKG7, ACTB, GLIPR1, TNFRSF13B, MEAF6, NDUFB4, HM13, SLC16A1, LY6E, ACAA1, CHD1, SETD2, COX5B, PKM, CUTA, RAB11B, STK38, ATP6V0B, LY9, PTTG1, CEP55, LGALS3, CDC42SE2, TMEM59, PPP2R5C, PSMA5, RAC2, PBXIP1, ARL6IP5, DYNC1I2, LFNG, ARIH1, F5, NABP1, ZFAND2A, PRDX1, TIMP1, PRNP, IRF2BP2, SLC1A5, PIK3R1, AKIRIN2, IL1R1, CD177, LAPTM4A, BICDL1, MBP, SELPLG, PPIB, ANXA5, PTPRA, UBL5, TMBIM6, TUT4, BRI3, CKLF, NDUFC2, INTS6, CCDC66, SH3KBP1, STMP1, SCP2, ARHGDIB, RPL39, COMMD7, RHOG, CORO1B, CADM1, OTULIN, FOS, FTH1, COX8A, JAK1, ZNHIT1, CANX, EHD1, KLF2, ADRM1, RPL11, OAZ1, UBALD2, SEC61G, DBNL, EML4, TIFA, NDUFA12, NXT1, COPZ1, DBI, S100A6, SPOCK2, SPATS2L, PPM1A, GNG5, CCT7, NDUFA13, PPP1R14B, SERPINE2, CYBA, MICOS10, CFL1, COX7B, PHF20, NDUFS7, PPIA, SELENOH, SUMO2, TCP1, ACSL4, TPM3, PSME2, HYOU1, S100A4, VASP, PHTF2, RPLP1, TMEM160, RPL13A, ROMO1, LMAN1, NAA10, HOOK2, MZB1, ADTRP, CDC42, GABARAPL2, EMC7, PDAP1, ACLY, CD3G, RNF181, ATP5F1B, SESN1, ZBTB38, GBP5, HDAC7, MPG, RPL18A, PAK2, NUTF2, LAMP2, NDUFB2, COL9A2, GAPDH, SEPTIN1, MOB4, CCDC50, PFKP, GATA3, GSDMD, BCL2L1, CLEC2B, ATP5ME, KAT2B, ARHGAP9, ZNF282, CARD16, CD3D, ZCCHC2, CCR6, RPS25, JOSD2, SOCS3, SH2D2A, IGFLR1, PRDX2, ARF6, LEF1, LAYN, ACP5, ZC3HAV1, GLG1, HLA-DRB5, MRPL20, PPP1R15A, PSME1, CHCHD2, NOP10, NSMCE3, CEP85L, PSMB2, NETO2, ADAR, FAAH2, DYRK1A, CTSB, ITM2B, DNAJB6, DCTN1, CYC1, PSMC5, NAXE, CUL9, TRAF3, H1-4, RALGAPA1, RBFOX2, SLC75A1, ATP6AP2, CISD3, NAMPT, ATXN1, C9orf72, BCAS2, CD69, POLR3GL, CNIH1, WDR74, BTG2, FLNA, VAMP5, CHMP2A, MEF2D, TMEM258, ST8SIA4, UXS1, TNFRSF9, ITGAV, ISOC1, TNIP3, UAP1, BCL6, PARP8, CTSA, C11orf98, ESYT1, TSPAN14, IGF2R, COX20, TSPYL2, MAT2B, METRNL, HELB, SIRPG, TUBA1B, DERL1, EMP3, SLC38A2, PXK, CDKN2AIP, SPN, SMAD3, DDOST, HLA-DQA2, EIF5, ZNRF1, G3BP2, MAN1A2, TRAPPC1, PLEKHG1, MYL12A, MRPS21, CRADD, CASP8, EEF1G, HADHA, PMVK, NR3C1, VOPP1, NHP2, MTDH, NEU1, KLRB1, CTSZ, RPL12, CST7, FKBP5, ADAM8, SDHC, RPS20, SLC6A6, COXFA4, UQCRQ, ACOT9, TMEM230, ZNF331, TAPBP, CYB5R3, DCTN2, RNF19A, FKBP8, PRF1, CRYBG1, ICAM3, YPEL5, ATP5F1C, PSMB3, SLC25A38, KLF12, TXNDC12, ANP32A, PSMC2, CHMP2B, ABI3, HLA-A, GCHFR, SLC25A39, PTP4A3, ARHGEF6, SSH1, ARPC2, MBD2, SELENOS, RPS9, PFN1, PAIP2, GLB1, NAB1, ORMDL2, LAIR2, TUBA1A, ARHGEF12, BACC1, PPP1R7, CTNNA1, FBH1, S100A10, SDHAF2, ACP1, GUK1, EBI3, SDF2L1, HLA-B, TNFRSF18, RPS14, PSMB10, AHNAK, CD2BP2, TRIB1, CLTA, GMFG, NDUFB1, NDUFS8, APMAP, RPL30, CD58, HTATIP2, CD7, RPN2, ARPC1B, JPT1, OS9, TNFRSF1B, RPS15, ZNF506, CENPC, WASF2, PEBP1, TBCB, FAS, CYTH1, GRSF1, LCP2, FUNDC2, FMNL1, JARID2, ZFP36L2, CNPY2, RPS3, SNX10, IQGAP1, RPL7, ATP5MG, MAML2, PRR13, ACADVL, CYCS, THADA, MRPL1, PDIA6, RBBP8, AIP, CEMIP2, CHST11, TMC6, HAVCR2, ATP5MC3, RPL32, COPS9, CD96, B2M, ICA1, PPP1R10, CEP57, LAMTOR2, MRPL33, SUB1, CIMAP1B, RNF213, H1-2, HSPA1B, ATXN7, FANK1, LCK, TMED10, RBX1, NOP53, DEF6, MRPS34, SEC11C, SELENOT, PSMB8, ITGAE, LGALS1, HSPH1, SC5D, COX6C, CAPN2, CAP1, RPL35A, NEDD8, PHLDA1, IL33R, NPTN, AP2M1, AKAP9, CNOT6L, LEPROTL1, ISCU, NDUFA11, RASGRP2, INPP4B, ACTR2, HPRT1, CISD2, CRTC3, GLRX, IL32, ATP6V1F, TIGIT, IFI27L2, MAT2A, PPP4C, ABTB3, PTPRJ, ATRAID, ANKRD12, ANXA6, ATP5PF, CD79B, GNA15, HSPD1, HLA-DRA, ARF1, DUSP1, PARD6G, ARHGEF3, NDUFA1, HLA-C, CXCR6, GNB2, CTSD, CFLAR, RPN1, LAPTM4B, CD27, CHD2, TOMM6, PPP2CA, NT5C, PSMB7, PLEC, TXNIP, PA2G4, C21orf91, CHMP5, SDC4, PHF1, YME1L1, CTSS, CSKMT, CDK6, ZNF831, PRMT1, CLEC2D, ELF1, HLA-DQA1, RPS21, ALYREF, HEBP2, CTNNB1, FDPS, ATP6V0E1, PDE3B, TLN1, SKI, ZFP36L1, TMEM131L, RAB33A, CSF1, ATP1B1, CSTB, NUDT5, GNAS, ATP13A3, CD164, CCNH, PHACTR2, ILK, TMEM248, IFI6, RPS27, TAGAP, STK17B, KIAA2013, EIF6, GTF2B, CALR, SH3GLB1, RPL18, PSMA2, SPCS1, ZBTB20, HERPUD1, RPL38, MPZL3, FOXP3, DNAJB11, PGK1, RAB7A, GNPTAB, CD320, SLC2A3, RBBP7, EEIG2, RPL19, PRDM1, MCUB, TMEM50A, SELL, CREB3L2, CD55, SGMS1, ANXA7, CYLD, PPDPF, GBP2, GHITM, HNRNPR, GPR65, PSMC3, CCR7, BATF, GLUD1, ANKRD10, STK17A, BLOC1S1, TSPO, CALM3, CHMP1B, HLA-DPB1, EMC10, PSMB1, LMAN2, ELOB, ARF5, TOMM7, PGM2L1, RAB1B, DNAJC15, PTPRCAP, PIM3, HSP90AB1, NSF, KDM6B, WDR83OS, SPPL2A, CD82, LRPAP1, CD3E, ANTKMT, SRSF3, CDC14A, CRIP1, GSTO1, AKR1A1, SMS, RPS7, CCR8, SH3BGRL3, COMMD1, CD53, NDUFA7, MYLIP, MVP, POMP, METTL26, SLC25A4, NDUFC1, TNIP1, SLC43A3, PHPT1, HLA-DPA1, CD74, NKTR, PTGER4, PIN1, SDHA, RPL3, TGIF1, ITPKB, JTB, NFATC1, PRDX5, HLA-F, GNAI2, RPS4X, PPP1R18, SLAMF1, TNF, CHMP4B, UQCRC1, CD151, AFTPH, IL1R2, RPL9, VIM, RANBP9, CHORDC1, TNRC6B, TMED2, BBLN, KCNA3, CD63, MAP2K2, HIVEP2, SLC7A5, MDH1, ATP6AP1, LY75, ACTG1, VMP1, HSPE1, ARHGDIA, ANTXR2, UQCR11, MYL6, ALDOA, MGAT1, TUBA4A, GOT2, PTMS, RBPJ, AP3M2, METTL9, SERBP1, AQP3, BZW1, TRA2B, LCP1, TNIP2, CASP1, SRM, MGST3, TUBB4B, UBAC2, ARID2, RPS29, SMCHD1, TMEM35B, HNRNPU, WDR1, ZBTB10, HSPA1A, TAMALIN, IL12RB1, IAH1, CTSC, PSMD8, RHOC, PSMF1, SUMO3, HLA-DRB1, NUCB1, RPL8, ITGB1, HMGN3, DUSP4, ARPC3, EIF4G1, IKZF2, KANSL1, DYNLRB1, TMCO1, SEPTIN11, RPS4Y1, RESF1, RFTN1, PSMB6, IER3IP1, RPL22, STXBP2, SPCS3, DGUOK, COX6A1, SIK3, APLP2, DCTN3, EDF1, ERN1, UQCRH, MEA1, CREB1, HADHB, PSMD7, MIIP, RASSF5, ANAPC11, PCED1B, VMA21, EML2, LTA, AP1S2, NDUFA9, SNRPD3, CPD, VCP, RPS18, ADD1, PRDX4, ABCC1, ATP5MC1, RGS2, TYMP, PPM1G, POLR2E, PGLS, DCXR, TMOD3, MAGEH1, EEF1B2, KCNN4, SEM1, SELENOF, H3-3A, EZR, TMEM179B, REEP5, RAC1, PRELID1, STX10, PSMA7, CPNE3, TMED9, FCMR, IFI35, DDRGK1, CD52, PLP2, SRP14, MYL12B, SIT1, MAP4K1, SNX5, SLC25A3, RSRP1, MAL, SSR4, PNRC1, APOBEC3C, LAT, YARS1, TGFB1, SESN3, MYADM, FAM177A1, RPS23, VDAC1, PIM2, SERF2, ATOX1, SUMO1, PTPN1, NDUFB3, WAS, PER1, MDFIC, RPS28, ATP5MK, CLIC1, MT-CO3, SDF4, SLFN11, EIF3E, LDHA, TXNDC17, ZDHHC18, RPL13, PGAM1, TNFSF12, PSMB9, EEF1D, IKBKE, IFITM1, SRPRA, MSN, IL2RG, SAT1, CCND2, AUH, ID2, LAMTOR1, MORF4L2, ERI1, NDUFB8, PFKL, BSG, RNF187, SYNE2, ECH1, HLA-E, MT-ND6, ITGAL, ETV6, SNRPC, TBC1D4, ATP5F1E, NDUFA6, CAPG, AGFG1, RYK, GTF3C6, ZBTB25, ADORA2A, CYBC1, INPP1, STAT1, JAZF1, ATM, OSTF1, HSP90AA1, HCST, GNG2, PTPN7, GABARAP, KCNAB2, SKP1, RHOA, ARPP19, SARAF, BCL11B, TPP1, PPP1CA, CYTIP, SLCO4A1, MRPS6, PFDN2, PNPLA8, TPI1, BAK1, FKBP1A, CSK, CHST12, GPR108, NME1, RAB9A, GRINA, UBE2S, FOSB, SUMF2, RNF149, LYPLA2, TRAPPC5, SDHB, TCF7, RPL10, ISG15, COX5A, FNDC3B, CD80, CTLA4, HTRA2, LSP1, FRMD4B, PPM1M, OAS1, RPL29, RTCB, CCNL1, PHB1, RNASEK, CHSY1, APOO, PTP4A2, COX7A2, LAG3, RANBP2, IL1RN, TARS3, RAB10, PRDX3, EIF4A2, RPL21, B4GALT5, CAPN1, KRTCAP2, GPCPD1, CAMK4, VAMP8, RPL37, KLF6, STARD7, NICOL1, WEE1, IL2RB, ATF7IP, PDCD6, RPLP2, EVI2B, NDFIP2, CITED2, RPS8, RAD21, CUL1, ENO1, MRPL43, RPL34, BAZ1A, EPSTI1, TXN, COX17, RHOF, MDH2, TBC1D10C, SRSF2, DIAPH1, MAP2K3, PLAAT4, LRRFIP2, ANXA2, NDUFB7, FERMT3, SH3BP1, PSMA6, TMX1, HLF, ANXA11, LSM7, SEC11A, POLR2L, GPBP1, TLE4, CMTM6, RPL17, HMGA1, RPS27A, CMTM3, ZNF644, FIS1, RAB2A, NR4A1, FYN, CD99, RPS3A, ATP5MC2, RPS15A, ZFAND5, ORMDL3, GADD45A, SOX4, YPEL3, HNRNPA3, COTL1, NDUFAB1, CDKN2D, DNPH1, IL21R, PSAP, MT2A, ERH, ZBTB32, USP3, TMSB10, ARPC4, ARHGAP15, PCSK1N, AP2S1, UQCR10, GNB1, PRKAR1A, KDELR2, MRPL52, GCNT1, PLCL1, MXD4, RPL36A, ICOS, LAMTOR5, ABHD3, RPS27L, LYPLA1, HPGD, PARK7, SQOR, CD5, CORO1A, NR4A2, RNF145, CD247, BST2, P4HB, COPE, ZC2HC1A, BTG3, UQCRFS1, CHURC1, SEC61B, ACTR3, HECA, VDR, LAMP1, HERC1, HAPLN3, OPTN, RANBP1, FUBP1, MYDGF, RPL5, MRFAP1, BAX, TNFRSF4, JMY, MYO1G, DUSP5, DNAJA4, FTL, TM9SF2, BRK1, JUN, SEC14L1, GRN, RPS5, FAM110A, PLAGL2, TAP1, ZNF10, BANF1, FUT8, RPL14, UBE2L6, ITGB2, TGFBR2, MYH9, ATP5MJ, STING1, ZEB1, PSMD4, PABPC1, LPXN, GPI, CCDC6, ABLIM1, UBE2D2, PROSER1, UTRN, UCP2, ATP5F1A, RPL10A, ENTPD1, TMEM208, UGP2, CD4, ETFB, CD59, HLA-DMA, IL2RA, RPL36, PPP2R1A, FUS, SYNGR2, DNAJB1, SURF4, EPB41, RPS12, HSPA8, HNRNPK, JUNB
Column: 42003_2026_10299_MOESM3_ESM.xlsx-table_S6_FOXP3hi_vs_FOXP3lo-table_S6_Differentially_expressed_genes_in_FOXP3hi_vs_FOXP3lo_Tregs

Paper: PMC13443868 (part 2 of 3)
